Source: Rummagene, which extracts columns of genes from supplementary tables. Genes are given as human symbols even where the study used another organism, and not in the table's order.

Genes (1807): AARS1, AASDHPPT, AASS, AATF, ABCB7, ABCC4, ABCE1, ABCF2, ABHD10, ACAA1, ACAA2, ACACA, ACAD10, ACAD11, ACAD9, ACADM, ACADSB, ACADVL, ACAT1, ACAT2, ACBD3, ACIN1, ACLY, ACO2, ACOT11, ACOT13, ACOT2, ACOT7, ACOT8, ACOT9, ACOX1, ACSF2, ACSL3, ACSL4, ACSS2, ACTB, ACTC1, ACTG1, ACTG2, ACTL6A, ACTN1, ACTN4, ACTR2, ACTR3, ACTR6, ADAR, ADD1, ADH5, ADI1, ADRM1, ADSL, AFDN, AFF1, AFF4, AGFG1, AGPS, AHCY, AHCYL1, AHDC1, AHNAK, AHNAK2, AHRR, AHSA1, AIFM1, AIMP1, AIMP2, AK3, AK6, AKR1B1, AKR1C1, ALDH18A1, ALDH1B1, ALDH1L2, ALDH2, ALDH4A1, ALDH6A1, ALDH7A1, ALDH9A1, ALDOA, ALDOC, ALG2, ALMS1, ALS2, ALYREF, ANAPC7, ANKRD54, ANO10, ANP32B, ANXA1, ANXA11, ANXA2, ANXA5, ANXA6, ANXA7, AP1B1, AP1G1, AP1M1, AP2A1, AP2B1, AP2M1, AP2S1, AP3B1, AP3S1, APEX1, API5, APMAP, APOL2, APPL2, ARAP1, ARCN1, ARF3, ARF4, ARFGAP3, ARGLU1, ARHGAP1, ARHGAP18, ARHGDIA, ARHGEF7, ARID1A, ARID1B, ARID4A, ARIH1, ARL6IP1, ARL6IP5, ARL8A, ARL8B, ARPC1A, ARPC1B, ARPC2, ARPC3, ARPC4, ARPC5, ASAP2, ASCC3, ASH1L, ASL, ASPH, ASXL2, ATAD3A, ATAD3B, ATAT1, ATF6, ATIC, ATL3, ATM, ATN1, ATOX1, ATP1A1, ATP1B3, ATP2A2, ATP5F1A, ATP5F1B, ATP5F1C, ATP5F1D, ATP5F1E, ATP5IF1, ATP5MF, ATP5MG, ATP5MJ, ATP5PB, ATP5PD, ATP5PF, ATP5PO, ATP6V1A, ATP6V1B2, ATP9A, ATRX, AUH, B2M, BAG2, BAG3, BAIAP2L1, BANF1, BAX, BAZ1A, BAZ1B, BBS4, BBS9, BCAP31, BCAT2, BCKDHA, BCKDHB, BCKDK, BCL2L13, BCL7A, BCL7B, BCL9L, BCLAF1, BCS1L, BLVRA, BLVRB, BOD1L1, BPHL, BPNT1, BRCC3, BRD1, BRD2, BRD3, BRD4, BRD8, BRD9, BRF1, BRPF1, BRPF3, BUB3, BUD23, BUD31, C12orf57, C1QBP, C6orf58, CACTIN, CACYBP, CAD, CALD1, CALM1, CALR, CALU, CAMK2D, CAMK2G, CAND1, CANX, CAP1, CAPN1, CAPN2, CAPNS1, CAPRIN1, CAPZA1, CAPZA2, CAPZB, CARS1, CARS2, CASP8AP2, CAT, CAV1, CAVIN1, CAVIN2, CAVIN3, CBR1, CBX3, CCAR2, CCDC6, CCDC86, CCT2, CCT3, CCT4, CCT5, CCT6A, CCT7, CCT8, CD44, CD63, CD9, CDC23, CDC37, CDC42, CDIN1, CDK1, CDK12, CDK13, CDK4, CDK5RAP1, CDK6, CDKN2AIP, CEBPZ, CENPV, CFDP1, CFL1, CHAMP1, CHCHD3, CHCHD6, CHD9, CHERP, CHMP1A, CHMP4B, CHRAC1, CHTOP, CIP2A, CISD1, CISD2, CIZ1, CKAP4, CKB, CLGN, CLIC1, CLIC4, CLINT1, CLIP1, CLPB, CLPX, CLSPN, CLTA, CLTC, CLUH, CMBL, CMTR1, CNN2, CNN3, CNP, CNRIP1, COA7, COG4, COIL, COL12A1, COL6A1, COL6A2, COL6A3, COMT, COPA, COPB1, COPB2, COPE, COPG1, COPS2, COPS4, COPZ1, CORO1C, COTL1, COX4I1, COX5A, COX5B, COX6B1, COX7A2, COX7A2L, COXFA4, CPNE1, CPNE3, CPSF6, CPT2, CRAT, CREB3L1, CREBBP, CREBRF, CRELD2, CRIP2, CRK, CRYZ, CRYZL1, CS, CSE1L, CSNK2A1, CSNK2A2, CSRP1, CSRP2, CSTB, CSTF3, CTDP1, CTNNA1, CTSA, CTSB, CTSD, CTTN, CUL3, CUL4B, CWC22, CYB561D2, CYB5A, CYB5B, CYB5R1, CYB5R3, CYCS, CYLD, CYP51A1, CYTH4, DAP3, DARS1, DAXX, DAZAP1, DBI, DBN1, DBNL, DBT, DCD, DCP2, DCPS, DCTD, DCTN1, DDA1, DDB1, DDIAS, DDT, DDX1, DDX10, DDX17, DDX18, DDX19B, DDX21, DDX24, DDX31, DDX39A, DDX39B, DDX3X, DDX42, DDX46, DDX5, DDX6, DDX60, DECR1, DEK, DENR, DHRS7, DHX15, DHX9, DIDO1, DKC1, DLAT, DLD, DLST, DMAP1, DNAJA1, DNAJA3, DNAJC13, DNM2, DNMT1, DOCK10, DOCK6, DOCK7, DPP9, DPY30, DPYD, DPYSL2, DPYSL3, DRAP1, DST, DSTN, DTX3L, DTYMK, DUSP3, DUT, DYNC1H1, DYNLL1, DYNLL2, EAF1, EBNA1BP2, EBP, ECH1, ECHDC1, ECHS1, ECI1, ECI2, ECPAS, EDC4, EDF1, EEA1, EED, EEF1A1, EEF1A2, EEF1B2, EEF1D, EEF1E1, EEF1G, EEF2, EFHD2, EGFR, EGLN1, EHD2, EHD4, EHHADH, EIF2AK2, EIF2AK4, EIF2S1, EIF2S2, EIF2S3, EIF3A, EIF3B, EIF3CL, EIF3D, EIF3E, EIF3I, EIF3K, EIF3L, EIF4A1, EIF4A3, EIF4B, EIF4G1, EIF4G2, EIF4H, EIF5A, EIF5B, ELAVL1, ELOA, ELOB, ELOC, ELP3, EMC2, EMG1, EMILIN1, ENAH, ENO1, ENO3, EP300, EP400, EPB41L2, EPG5, EPRS1, ERGIC1, ERGIC3, ERI3, ERLIN1, ERLIN2, ERO1A, ERP29, ESD, ESF1, ESYT1, ETFA, ETFB, ETHE1, ETS1, EWSR1, EXOC3, EXOC4, EXOC5, EXOC7, EXOG, EXOSC5, EXOSC9, EZR, FABP3, FABP5, FAF2, FAH, FAHD1, FAM114A1, FAM162A, FARSA, FARSB, FASN, FASTKD4, FASTKD5, FAU, FBL, FBXO22, FBXO38, FBXO7, FBXW2, FDPS, FDXR, FECH, FEN1, FERMT2, FH, FHL1, FHL2, FKBP3, FKBP4, FKBP7, FKBP8, FKBP9, FLII, FLNA, FLNB, FLNC, FMNL3, FN1, FNDC3A, FOCAD, FOSL2, FOXF1, FOXO3, FSCN1, FTSJ3, FUBP1, FUBP3, FUS, FXN, FXR1, FYB2, FYCO1, G3BP1, G6PD, GANAB, GAPDH, GART, GBA1, GBE1, GBP1, GBP2, GCLM, GCN1, GDI1, GDI2, GEMIN5, GET3, GFM1, GFM2, GFPT1, GLIPR2, GLRX, GLS, GLUD1, GLYR1, GMPR, GNA11, GNAI2, GNB1, GNG12, GNL3L, GNPAT, GNPDA1, GNPNAT1, GOLGA2, GOLGA4, GORASP2, GOT1, GOT2, GPALPP1, GPAM, GPATCH8, GPD2, GPI, GRPEL1, GRSF1, GSN, GSPT1, GSR, GSTK1, GSTO1, GSTP1, GTF2E1, GTF2F1, GTF2F2, GTF2I, GTPBP4, GTSE1, H1-0, H1-1, H1-10, H1-2, H1-3, H1-4, H1-5, H2AC21, H2AC4, H2AJ, H2AX, H2AZ1, H2AZ2, H2BC12, H2BC14, H2BC18, H2BC21, H2BC26, H2BC3, H2BC5, H3-3A, H3C15, H4C1, H4C7, HACD3, HADH, HADHA, HADHB, HAGH, HARS1, HARS2, HAT1, HBA1, HCFC1, HDAC1, HDAC2, HDGFL2, HDHD3, HDLBP, HELZ2, HERC4, HEXB, HGS, HIBADH, HIBCH, HINT1, HIRA, HK1, HLA-A, HM13, HMBS, HMGA1, HMGB1, HMGB2, HMGCL, HMGCS1, HMGN1, HMGN2, HMOX1, HMOX2, HNRNPA1, HNRNPA2B1, HNRNPA3, HNRNPC, HNRNPD, HNRNPDL, HNRNPF, HNRNPH1, HNRNPK, HNRNPL, HNRNPLL, HNRNPM, HNRNPR, HNRNPU, HNRNPUL1, HNRNPUL2, HOOK3, HP1BP3, HSD17B10, HSD17B12, HSD17B4, HSDL2, HSP90AA1, HSP90AB1, HSP90B1, HSPA13, HSPA1B, HSPA2, HSPA4, HSPA4L, HSPA5, HSPA6, HSPA8, HSPA9, HSPB1, HSPD1, HSPE1, HSPH1, HTATSF1, HUWE1, HYOU1, IARS1, IARS2, IBA57, ICE1, IDE, IDH1, IDH2, IDH3A, IDH3B, IFI16, IFIT1, IFIT2, IFIT3, IFIT5, IGF2BP1, IGF2BP2, IGF2R, IK, IKBIP, ILF2, ILF3, ILK, ILKAP, IMMT, IMPDH2, INA, INF2, ING3, ING4, ING5, INTS12, INTS3, INTS4, IPO5, IPO7, IQGAP1, ISCA1, ISOC1, ISOC2, ITGB1, ITM2C, IVD, JADE1, JADE2, JADE3, JPT1, JPT2, JUN, JUND, KANSL1L, KARS1, KAT2B, KAT5, KAT6A, KAT6B, KAT7, KAT8, KDM2A, KDM3B, KDM6A, KHDC4, KHDRBS1, KHDRBS3, KHSRP, KIAA1217, KLC1, KLF6, KMT2A, KMT2B, KMT2C, KMT2D, KPNB1, KRR1, KRT1, KRT10, KRT2, KRT9, KTN1, KYAT3, L2HGDH, LACTB, LACTB2, LAMP1, LAP3, LARP1, LARS1, LARS2, LASP1, LBR, LCLAT1, LCMT2, LDB1, LDHA, LDHB, LGALS1, LGALS3, LIMA1, LIN54, LIPA, LMAN1, LMNA, LMNB1, LMNB2, LOC102724023, LOC102724594, LONP1, LPCAT3, LPP, LRPAP1, LRPPRC, LRRC59, LRRC8A, LSM12, LYAR, MACF1, MACROD1, MACROH2A1, MACROH2A2, MAFF, MAGI3, MAIP1, MALSU1, MAML1, MAML2, MAN2B1, MANF, MAP1A, MAP1B, MAP1LC3B2, MAP4, MAP7D2, MAPK3, MAPK7, MAPRE1, MAPRE3, MARCKS, MATR3, MBD3, MBIP, MBTD1, MCCC1, MCCC2, MCEE, MCM2, MCM4, MCM5, MCMBP, MCRS1, MCTS1, MCU, MCUB, MDC1, MDH1, MDH2, ME2, ME3, MEAF6, MECP2, MED1, MED12, MED13, MED13L, MED16, MED17, MED20, MED28, MED4, MED6, MEF2A, MEF2D, MESD, METTL25B, MFGE8, MFHAS1, MGST3, MIF, MIPEP, MITF, MKI67, MLLT1, MLLT3, MLYCD, MMAB, MMADHC, MMP14, MMUT, MORC3, MORF4L2, MPHOSPH6, MRE11, MRGBP, MRPL1, MRPL12, MRPL16, MRPL19, MRPL30, MRPL33, MRPL37, MRPL39, MRPL42, MRPL47, MRPS11, MRPS15, MRPS18B, MRPS18C, MRPS2, MRPS22, MRPS23, MRPS27, MRPS7, MRPS9, MRRF, MRS2, MSH2, MSMO1, MSN, MSRA, MTA2, MTCH2, MTHFD1, MTHFD1L, MTHFD2, MTOR, MTPAP, MTREX, MVP, MX1, MYBBP1A, MYBL1, MYC, MYDGF, MYG1, MYH10, MYH9, MYL6, MYL9, MYLK, MYO1C, MYO6, MYOF, NAA10, NAA15, NAA30, NAA50, NACA, NAE1, NANS, NAP1L1, NAPA, NARS1, NARS2, NASP, NAXD, NBAS, NBN, NCEH1, NCOA1, NCOA2, NCOA3, NCOA6, NCOR2, NDUFA12, NDUFA5, NDUFA9, NDUFAB1, NDUFB3, NDUFB6, NDUFS1, NDUFS3, NDUFV1, NDUFV2, NEDD8, NELFB, NES, NEXN, NFAT5, NFS1, NIBAN1, NIBAN2, NIF3L1, NIP7, NIPBL, NIPSNAP1, NIPSNAP2, NIPSNAP3A, NIT2, NKTR, NLN, NME1, NME2, NMT1, NNMT, NNT, NOC3L, NOL9, NOLC1, NONO, NOP2, NOP56, NOP58, NPAT, NPC2, NPEPPS, NPM1, NQO1, NSD2, NSD3, NSDHL, NSF, NSFL1C, NT5DC1, NT5DC2, NT5DC3, NT5E, NUCB1, NUCB2, NUCKS1, NUCLEOLIN, NUDC, NUDT21, NUDT5, NUDT9, NUMA1, NUP133, NUP188, NUP205, NUP214, NUP50, NUP85, NUP93, NUTF2, OAT, OCIAD2, OGDH, OGT, OLA1, OPA1, OPTN, OR1L3, ORC1, OTUD4, OXA1L, OXCT1, OXSM, P3H1, P4HA1, P4HB, PA2G4, PABPC1, PABPC4, PACSIN2, PAFAH1B1, PAFAH1B2, PAICS, PAK2, PALLD, PALM2AKAP2, PANX1, PARK7, PARN, PARP1, PARP14, PARVA, PAXBP1, PAXIP1, PBK, PBRM1, PCBP2, PCCB, PCID2, PCK2, PCLAF, PCNA, PCNP, PCYOX1, PCYT1A, PDAP1, PDCD5, PDCD6IP, PDE5A, PDHA1, PDHB, PDHX, PDIA3, PDIA4, PDIA6, PDLIM1, PDLIM2, PDLIM7, PDPK1, PDPR, PDS5A, PDS5B, PDSS2, PEPD, PEX11B, PEX2, PFDN5, PFDN6, PFKL, PFKM, PFKP, PFN1, PFN2, PGAM1, PGAM5, PGD, PGK1, PGK2, PGM1, PGM3, PGP, PGRMC1, PHB1, PHB2, PHF2, PHF5A, PHF8, PHGDH, PHIP, PICALM, PIK3R4, PIN1, PIP4K2A, PIP4K2B, PITPNA, PITRM1, PKM, PLAA, PLD3, PLEC, PLIN3, PLK1, PLOD1, PLOD3, PLPBP, PLS3, PLSCR1, PML, PMM2, PMPCA, PMPCB, PNN, PNP, PNPT1, POLG2, POLR1F, POLR1G, POP1, POR, PPA1, PPA2, PPAT, PPHLN1, PPIA, PPIB, PPIF, PPIL2, PPIL4, PPM1G, PPP1CA, PPP1CB, PPP1R10, PPP1R21, PPP2R1A, PPP3CA, PPP4R2, PPP4R3A, PPP6R2, PPRC1, PRDX1, PRDX2, PRDX3, PRDX4, PRDX5, PRDX6, PRKAA1, PRKCSH, PRKDC, PRMT1, PRP4K, PRPF19, PRPF8, PRPSAP1, PRR12, PRRC2A, PSAT1, PSIP1, PSMA1, PSMA2, PSMA3, PSMA4, PSMA5, PSMA6, PSMA7, PSMB2, PSMB3, PSMB5, PSMB7, PSMB9, PSMC1, PSMC2, PSMC3, PSMC4, PSMC5, PSMC6, PSMD1, PSMD11, PSMD12, PSMD13, PSMD14, PSMD2, PSMD3, PSMD4, PSMD6, PSMD7, PSMD8, PSME1, PSME3, PSPC1, PTBP1, PTDSS1, PTGES3, PTGR1, PTGS1, PTMA, PTMS, PTPA, PTPN11, PTRH2, PTRHD1, PUM1, PUS1, PUS7, PWWP3B, PYCARD, PYCR1, PYGB, PYGL, PYGO2, QNG1, QPRT, QSER1, R3HCC1, RAB10, RAB11B, RAB13, RAB14, RAB18, RAB1A, RAB1B, RAB2A, RAB3B, RAB43, RAB4B, RAB5C, RAB7A, RAB8A, RABEP1, RABEPK, RAC2, RAC3, RACK1, RAD23A, RAD23B, RAD50, RAE1, RAI1, RAI14, RALY, RAN, RANBP1, RANBP2, RANBP3, RANBP9, RANGAP1, RAP1B, RAPH1, RARS1, RARS2, RBBP4, RBBP5, RBBP6, RBBP7, RBIS, RBM14, RBM19, RBM22, RBM25, RBM26, RBM33, RBM4, RBMX, RBX1, RCC2, RCN1, RDX, RECQL, RELA, REPIN1, RETSAT, RFC2, RFC4, RHOA, RIC1, RIDA, RIGI, RIOX2, RMDN1, RMND5B, RNASEL, RNF213, RNF216, RNF40, RNMT, RNPEP, RNPS1, RO60, ROCK2, RPL10, RPL10A, RPL11, RPL12, RPL13, RPL13A, RPL14, RPL17, RPL18, RPL18A, RPL19, RPL21, RPL22, RPL23, RPL23A, RPL24, RPL26, RPL27, RPL27A, RPL28, RPL29, RPL3, RPL30, RPL31, RPL32, RPL34, RPL35, RPL35A, RPL36, RPL36A, RPL37, RPL37A, RPL38, RPL4, RPL5, RPL6, RPL7, RPL7A, RPL7L1, RPL8, RPL9, RPLP0, RPLP2, RPN1, RPN2, RPS10, RPS11, RPS13, RPS14, RPS15, RPS15A, RPS16, RPS17, RPS18, RPS19, RPS2, RPS20, RPS21, RPS23, RPS24, RPS25, RPS26, RPS27, RPS27A, RPS28, RPS3, RPS3A, RPS4X, RPS4Y1, RPS5, RPS6, RPS7, RPS8, RPS9, RPSA, RRBP1, RRM1, RRP1, RRP12, RRP1B, RRS1, RSF1, RSL1D1, RSU1, RTCA, RTCB, RTF2, RTN4, RTRAF, RUNX1, RUVBL1, RUVBL2, S100A10, S100A11, S100A13, S100A16, S100A4, S100A6, SACM1L, SACS, SAE1, SAFB, SAFB2, SAMD9, SAMHD1, SAP18, SAR1A, SARNP, SARS2, SAT1, SAT2, SCFD2, SCP2, SDCBP, SDF4, SDHA, SEC22B, SEC23A, SEC24B, SELENOH, SELENOI, SENP1, SERBP1, SERPINB2, SERPINE1, SERPINH1, SET, SETX, SF1, SF3A1, SF3A2, SF3B1, SF3B2, SF3B6, SFPQ, SFSWAP, SFXN1, SGF29, SGPL1, SH3BGRL, SH3GL1, SHMT2, SIN3A, SKP1, SLC1A5, SLC22A14, SLC25A1, SLC25A11, SLC25A12, SLC25A13, SLC25A22, SLC25A24, SLC25A3, SLC25A4, SLC25A5, SLC25A6, SLC35B2, SLC35E1, SLTM, SMAD4, SMARCA1, SMARCA2, SMARCA4, SMARCA5, SMARCC1, SMARCC2, SMC1A, SMC2, SMC3, SMCHD1, SMNDC1, SMYD5, SND1, SNRNP200, SNRNP40, SNRNP70, SNRPA, SNRPA1, SNRPB, SNRPD2, SNRPD3, SNU13, SNW1, SNX1, SNX6, SOD1, SOD2, SON, SP100, SP110, SP3, SPATS2L, SPCS1, SPCS2, SPRYD4, SPTAN1, SPTBN1, SPTY2D1, SQOR, SQSTM1, SRC, SRFBP1, SRI, SRM, SRP14, SRP54, SRP68, SRP72, SRP9, SRPRB, SRRM1, SRRM2, SRRT, SRSF11, SRSF3, SRSF6, SRSF7, SRSF8, SSB, SSBP1, SSR1, SSRP1, ST13, STARD9, STAT1, STAT3, STIP1, STK38, STMN1, STOM, STOML2, STRAP, STT3A, STX5, STXBP3, SUB1, SUCLA2, SUCLG1, SUCLG2, SULT1A1, SUMO1, SUMO2, SUPT16H, SUPT5H, SUPV3L1, SURF6, SUZ12, SVIL, SYAP1, SYNCRIP, SYNE2, SYNRG, TADA3, TAF1, TAF1B, TAGLN, TAGLN2, TALDO1, TAOK1, TARDBP, TARS1, TATDN1, TBC1D2, TBC1D24, TBCA, TBCB, TBL1XR1, TCEAL5, TCOF1, TCP1, TECR, TFE3, TFIP11, TFRC, TGM2, THG1L, THNSL1, THRAP3, THYN1, TIGAR, TIMM44, TIPRL, TJP2, TKT, TLE4, TLN1, TLN2, TM9SF4, TMED10, TMEM109, TMEM256, TMLHE, TMOD3, TMPO, TMSB10, TNC, TNRC18, TOMM5, TOMM70, TOP1, TOP2A, TP53BP1, TP53I3, TPI1, TPM1, TPM3, TPM4, TPP2, TPR, TPT1, TRA2A, TRAP1, TRERF1, TRIM25, TRIM28, TRIM33, TRIR, TRMT10C, TRMT6, TRPA1, TRPV2, TRRAP, TSFM, TSG101, TSN, TSNAX, TSSC4, TST, TUBA1A, TUBA4A, TUBB, TUBB2A, TUBB3, TUBB4B, TUBB6, TUFM, TWF2, TWSG1, TXNDC12, TXNDC5, TXNL1, TXNRD1, TXNRD2, U2AF2, U2SURP, UAP1, UBA1, UBA2, UBA3, UBA6, UBE2A, UBE2I, UBE2L3, UBE2M, UBE2N, UBE2T, UBE2V1, UBLCP1, UBN1, UBN2, UBR4, UBTF, UCHL1, UCHL5, UFL1, UGDH, UGP2, UHRF2, UNC45A, UPF1, UQCRB, UQCRC1, UQCRC2, UROS, USO1, USP14, USP34, USP7, UTP3, UTY, VAC14, VAMP2, VAPA, VARS1, VASP, VBP1, VCL, VCP, VDAC1, VDAC2, VDAC3, VIM, VPS16, VPS18, VPS26A, VPS29, VPS35, VPS35L, VPS53, VRK1, WAC, WAPL, WARS1, WARS2, WASHC4, WBP11, WDR1, WDR26, WDR33, WDR36, WDR43, WDR5, WDR75, WFS1, WIPI2, XAB2, XPNPEP1, XPO1, XPO5, XPOT, XRCC5, XRCC6, YARS1, YARS2, YBX1, YEATS2, YEATS4, YLPM1, YTHDF2, YWHAB, YWHAE, YWHAG, YWHAH, YWHAQ, YWHAZ, YY1, ZC3H11A, ZC3H13, ZC3H14, ZC3H18, ZC3H4, ZDHHC11, ZDHHC3, ZFR, ZMIZ1, ZMYM2, ZMYM4, ZMYM6, ZMYND8, ZNF148, ZNF207, ZNF292, ZNF318, ZNF469, ZNF493, ZNF512, ZNF638, ZNF703, ZNF740, ZNHIT1, ZRANB2, ZYX, ZZZ3
Column: 41467_2018_7179_MOESM5_ESM.xlsx-Table_S2-_Acetyl-Peptides-Unnamed_1
Caption: acetylated peptides, 5756 passed these criteria, corresponding to 1816 acetylated proteins (Supplementary Data set **2**)  Supplementary Data 2

Genes (24): ACAA1, ALDH1L2, ATP5F1A, ATP5F1B, CKAP4, CLTC, CS, GAPDH, GLUD1, HSPA5, HSPA9, HSPD1, HSPE1, LRPPRC, LRRC59, MYDGF, MYH9, P4HB, PDIA3, SLC25A5, SLC25A6, SQOR, TUFM, VCP
Column: 41467_2018_7179_MOESM7_ESM.xlsx-TableS4-Unnamed_1
Caption: knowledge of temporal cellular protein localization at these different stages of HCMV infection20 (Fig. **4**)  Supplementary Data 4

Genes (379): AARS1, AASDHPPT, ACACA, ACAT2, ACLY, ACOT11, ACSS2, ACTB, ACTC1, ACTG2, ACTR2, ACTR6, ADH5, ADI1, ADRM1, AHCY, AHRR, AKR1C1, ALMS1, ANXA11, ANXA7, APPL2, ARAP1, ARCN1, ARFGAP3, ARHGAP18, ARHGDIA, ARIH1, ARPC1A, ASAP2, ASL, ATAT1, ATIC, ATOX1, BAG3, BAIAP2L1, BBS4, BBS9, BCLAF1, BLVRA, BLVRB, C12orf57, CAD, CALD1, CAMK2D, CAPN1, CAPN2, CAPNS1, CARS1, CASP8AP2, CCDC6, CCT6A, CCT7, CDK4, CDK6, CHD9, CHERP, CHMP1A, CLUH, CMBL, CNN3, COPE, COPG1, COPS2, COPS4, COPZ1, COTL1, CREBBP, CRK, CSRP1, CSRP2, CTTN, CYLD, DAXX, DAZAP1, DBI, DBN1, DBNL, DCP2, DCPS, DDB1, DDIAS, DDT, DDX19B, DDX42, DDX60, DENR, DIDO1, DPP9, DPYD, DPYSL2, DPYSL3, DYNLL1, DYNLL2, EDC4, EDF1, EEF1A1, EEF1E1, EEF1G, EFHD2, EGLN1, EIF2AK4, EIF2S1, EIF3B, EIF3CL, EIF3D, EIF3E, EIF3I, EIF3K, EIF4A1, EIF4B, EIF4G2, ELAVL1, ELOB, ELP3, ENO3, EP300, EPRS1, ESD, ETS1, EXOSC9, FABP3, FABP5, FAM114A1, FARSB, FBXO22, FBXO38, FBXO7, FERMT2, FHL2, FKBP4, FMNL3, FOXO3, GART, GBP1, GBP2, GCLM, GET3, GFPT1, GLRX, GNPDA1, GOLGA4, GOT1, GPI, GSN, GSPT1, GTF2I, GTSE1, HARS1, HCFC1, HERC4, HGS, HINT1, HMBS, HMGCS1, HNRNPK, HOOK3, HSPA1B, HSPA4L, HSPB1, HSPH1, HUWE1, IDH1, IFIT1, IFIT2, IFIT3, ILKAP, IMPDH2, INF2, JADE1, JPT2, KIAA1217, KRR1, KRT1, LARP1, LARS1, LPP, MAP1A, MAP1LC3B2, MAPK3, MAPK7, MAPRE3, MCTS1, MDH1, MFHAS1, MMADHC, MX1, MYBBP1A, NAA10, NAA15, NAA30, NAA50, NACA, NAP1L1, NARS1, NASP, NCOA3, NEDD8, NEXN, NIF3L1, NME1, NMT1, NNMT, NSFL1C, NUDC, OLA1, OPTN, OTUD4, PABPC4, PAFAH1B1, PAFAH1B2, PAICS, PAK2, PALLD, PARP14, PARVA, PCYT1A, PDAP1, PDCD5, PDE5A, PDLIM1, PDLIM2, PDLIM7, PDPK1, PEPD, PFDN5, PFKL, PFKM, PFKP, PFN2, PGAM1, PGK2, PGM1, PGM3, PIN1, PITPNA, PLS3, PMM2, PNP, PPA1, PPM1G, PPP1CB, PPP3CA, PPP4R2, PPP4R3A, PPP6R2, PRDX1, PRDX2, PRKAA1, PRMT1, PRRC2A, PSAT1, PSMA1, PSMA2, PSMA3, PSMA4, PSMA5, PSMA7, PSMB2, PSMB3, PSMB7, PSMB9, PSMC1, PSMC2, PSMC3, PSMC5, PSMD14, PSMD2, PSMD3, PSMD8, PSME1, PTGES3, PTGR1, PTMA, PTMS, PTPA, PUM1, PYCARD, PYGB, QPRT, RAB43, RABEPK, RAC3, RACK1, RAD23B, RAE1, RAI1, RANBP1, RANBP3, RANBP9, RANGAP1, RBX1, RIC1, RIGI, RNASEL, RNF216, RNPEP, RO60, RPS20, RPS28, RRM1, S100A11, SACS, SAFB2, SAMD9, SAT1, SAT2, SEC24B, SERPINB2, SET, SH3GL1, SMAD4, SNRPB, SNRPD2, SNRPD3, SNX1, SPATS2L, SRFBP1, SRI, SRM, SRP72, STARD9, STAT3, STMN1, STRAP, SULT1A1, SYAP1, SYNRG, TAGLN, TBC1D2, TBC1D24, TBCA, TBCB, TCP1, TFIP11, THG1L, TIGAR, TIPRL, TMSB10, TP53I3, TPI1, TPM1, TPM3, TPM4, TPT1, TSN, TSNAX, TUBA4A, TUBB, TUBB2A, TUBB4B, TUBB6, TXNL1, UBA1, UBA2, UBA6, UBE2L3, UBE2M, UBE2N, UCHL1, UCHL5, UGP2, UNC45A, UPF1, USO1, VASP, VBP1, VCL, VIM, VPS29, VRK1, WDR1, WDR26, XPNPEP1, YARS1, YTHDF2, YWHAB, YWHAH, ZYX
Column: 41467_2018_7179_MOESM6_ESM.xlsx-Cytosol-Unnamed_1
Caption: protein localization at these different stages of HCMV infection20 (Fig. 4a, Supplementary Data set **3**)  Supplementary Data 3

Genes (66): ACSL3, ANO10, APMAP, ARL6IP5, ASPH, ATF6, ATL3, ATP2A2, CALR, CALU, CAMK2G, CANX, CISD2, CLGN, COL6A1, COL6A3, CREB3L1, CYP51A1, EMILIN1, ERO1A, ESYT1, FKBP7, FKBP9, FN1, FUBP1, GANAB, HACD3, HSP90B1, HSPA13, HSPA5, HSPA6, HYOU1, KTN1, LCLAT1, LPCAT3, MANF, MSMO1, MTOR, NCEH1, P4HA1, P4HB, PDIA3, PDIA4, PGRMC1, PLOD1, PLOD3, POR, PPIB, PRKCSH, PTGS1, RCN1, RETSAT, RPL13, RPN1, RPN2, SACM1L, SERPINH1, SGPL1, SNU13, SPCS2, SRP14, TWSG1, TXNDC12, TXNDC5, WFS1, XRCC5
Column: 41467_2018_7179_MOESM6_ESM.xlsx-ER-Unnamed_1
Caption: protein localization at these different stages of HCMV infection20 (Fig. 4a, Supplementary Data set **3**)  Supplementary Data 3

Genes (10): ACBD3, AP3S1, CD63, COG4, GNPNAT1, GORASP2, NUTF2, STX5, VPS53, ZDHHC3
Column: 41467_2018_7179_MOESM6_ESM.xlsx-Golgi-Unnamed_1
Caption: protein localization at these different stages of HCMV infection20 (Fig. 4a, Supplementary Data set **3**)  Supplementary Data 3

Genes (8): ARL6IP1, CTSB, CTSD, GBA1, HEXB, MAN2B1, NPC2, PLD3
Column: 41467_2018_7179_MOESM6_ESM.xlsx-Lysosome-Unnamed_1
Caption: protein localization at these different stages of HCMV infection20 (Fig. 4a, Supplementary Data set **3**)  Supplementary Data 3

Genes (250): AASS, ABCB7, ABHD10, ACAA2, ACAD9, ACADM, ACADSB, ACADVL, ACAT1, ACO2, ACOT13, ACOT2, ACOT9, ACSF2, AIFM1, AK3, ALDH18A1, ALDH1B1, ALDH1L2, ALDH2, ALDH4A1, ALDH6A1, ALDH7A1, ALDH9A1, ATAD3A, ATAD3B, ATP5F1A, ATP5F1B, ATP5F1C, ATP5F1D, ATP5F1E, ATP5IF1, ATP5MF, ATP5MG, ATP5PB, ATP5PD, ATP5PF, ATP5PO, AUH, BCAT2, BCKDHA, BCKDHB, BCKDK, BCL2L13, BCS1L, BPHL, C1QBP, CARS2, CHCHD3, CHCHD6, CLPB, CLPX, COA7, COX4I1, COX5A, COX5B, COX6B1, COX7A2, COX7A2L, CPT2, CRAT, CRYZ, CS, CYB5R1, CYCS, DAP3, DBT, DECR1, DLAT, DLD, DLST, DNAJA3, DTYMK, DUT, ECH1, ECHS1, ETFA, ETFB, ETHE1, EXOG, FAHD1, FAM162A, FASTKD4, FASTKD5, FDXR, FECH, FH, FXN, GFM1, GFM2, GLS, GLUD1, GOT2, GPD2, GRPEL1, GRSF1, H1-5, HADH, HADHA, HADHB, HAGH, HARS2, HIBADH, HIBCH, HNRNPM, HP1BP3, HSD17B10, HSDL2, HSPA9, HSPD1, HSPE1, IARS2, IBA57, IDH2, IDH3A, IDH3B, IMMT, ISCA1, ISOC2, IVD, KYAT3, L2HGDH, LACTB, LARS2, LOC102724023, LONP1, MACROD1, MACROH2A1, MAIP1, MALSU1, MCCC1, MCCC2, MCEE, MCU, MCUB, ME2, ME3, MIPEP, MLYCD, MMUT, MRPL1, MRPL12, MRPL16, MRPL19, MRPL30, MRPL33, MRPL37, MRPL39, MRPL42, MRPL47, MRPS11, MRPS15, MRPS18B, MRPS18C, MRPS2, MRPS22, MRPS23, MRPS27, MRPS7, MRPS9, MRRF, MRS2, MTHFD1L, MTHFD2, NARS2, NAXD, NDUFA12, NDUFA5, NDUFA9, NDUFAB1, NDUFB6, NDUFS1, NDUFS3, NDUFV1, NDUFV2, NFS1, NIPSNAP1, NIPSNAP2, NIPSNAP3A, NLN, NNT, NT5DC2, NT5DC3, OAT, OGDH, OPA1, OXA1L, OXCT1, PCCB, PCK2, PDHA1, PDHB, PDHX, PDPR, PDSS2, PGAM5, PHB1, PHB2, PITRM1, PMPCA, PMPCB, PNPT1, POLG2, PPA2, PPIF, PRDX3, PRDX5, PYCR1, RARS2, RIDA, RMDN1, SARS2, SDHA, SFXN1, SHMT2, SLC25A1, SLC25A11, SLC25A12, SLC25A13, SLC25A22, SLC25A24, SLC25A3, SLC25A4, SLC25A5, SLC25A6, SOD2, SPRYD4, SQOR, SSBP1, STOML2, SUCLA2, SUCLG1, SUCLG2, SUPV3L1, TIMM44, TMLHE, TOMM5, TOP1, TRAP1, TRMT10C, TSFM, TST, TUFM, UQCRB, UQCRC1, UQCRC2, VDAC2, VDAC3, WARS2, YARS2
Column: 41467_2018_7179_MOESM6_ESM.xlsx-Mitochondria-Unnamed_1
Caption: protein localization at these different stages of HCMV infection20 (Fig. 4a, Supplementary Data set **3**)  Supplementary Data 3

Genes (446): AATF, ACIN1, ACTL6A, ADAR, AFF1, AFF4, AGFG1, AK6, ALYREF, ANKRD54, ANP32B, APEX1, API5, ARGLU1, ARID1A, ARID1B, ARID4A, ASCC3, ASH1L, ASXL2, ATM, ATN1, ATRX, BAZ1A, BAZ1B, BCL9L, BOD1L1, BRCC3, BRD1, BRD2, BRD3, BRD4, BRD8, BRF1, BRPF1, BUB3, BUD23, BUD31, CACTIN, CACYBP, CBX3, CCAR2, CCDC86, CDK1, CDK12, CDK13, CDKN2AIP, CEBPZ, CENPV, CFDP1, CHAMP1, CHRAC1, CHTOP, CIZ1, CLSPN, CMTR1, COIL, CPSF6, CREBRF, CSTF3, CTDP1, CUL4B, CWC22, DDX17, DDX18, DDX21, DDX31, DDX39A, DDX39B, DDX46, DDX5, DEK, DHX15, DKC1, DMAP1, DNMT1, DPY30, DRAP1, DUSP3, EAF1, EBNA1BP2, EED, EEF1A2, EIF4A3, ELOA, EMG1, EP400, ESF1, EWSR1, EXOSC5, FBL, FEN1, FKBP3, FOSL2, FOXF1, FTSJ3, FUBP3, FUS, GEMIN5, GLYR1, GNL3L, GTF2E1, GTF2F1, GTF2F2, GTPBP4, H1-0, H1-1, H1-10, H1-2, H1-3, H1-4, H2AC21, H2AC4, H2AJ, H2AX, H2AZ1, H2AZ2, H2BC12, H2BC14, H2BC18, H2BC21, H2BC26, H2BC3, H2BC5, H3C15, H4C7, HAT1, HDAC1, HDAC2, HDGFL2, HELZ2, HIRA, HMGA1, HMGB2, HMGN1, HMGN2, HNRNPD, HNRNPDL, HNRNPF, HNRNPL, HNRNPR, HNRNPUL1, HNRNPUL2, HTATSF1, ICE1, IFI16, IK, ILF2, ILF3, ING3, ING4, ING5, INTS12, INTS3, INTS4, JPT1, JUN, JUND, KAT2B, KAT5, KAT6A, KAT6B, KAT7, KAT8, KDM2A, KDM3B, KDM6A, KHDC4, KHDRBS1, KHDRBS3, KHSRP, KLF6, KMT2A, KMT2B, KMT2C, KMT2D, LDB1, LIN54, LMNB1, LMNB2, LOC102724594, LYAR, MACROH2A2, MAFF, MAML1, MAML2, MATR3, MBD3, MBIP, MBTD1, MCM2, MCM4, MCM5, MCMBP, MCRS1, MDC1, MEAF6, MECP2, MED1, MED12, MED13, MED13L, MED16, MED17, MED20, MED28, MED4, MED6, MEF2A, MEF2D, MITF, MKI67, MLLT1, MLLT3, MORC3, MORF4L2, MPHOSPH6, MRE11, MRGBP, MSH2, MTA2, MTREX, MYBL1, MYC, NBN, NCOA1, NCOA2, NCOA6, NCOR2, NELFB, NFAT5, NIP7, NIPBL, NOC3L, NOL9, NOLC1, NOP2, NOP58, NPAT, NSD2, NSD3, NUCKS1, NUDT21, NUDT5, NUMA1, NUP133, NUP188, NUP205, NUP214, NUP50, NUP85, NUP93, OGT, ORC1, PARN, PARP1, PAXBP1, PAXIP1, PBRM1, PCLAF, PCNA, PCNP, PDS5A, PDS5B, PHF2, PHF5A, PHF8, PHIP, PLAA, PLK1, PML, PNN, POLR1F, POLR1G, POP1, PPHLN1, PPIL2, PPIL4, PPP1R10, PPRC1, PRP4K, PRPF19, PRR12, PSIP1, PSME3, PSPC1, PUS7, PYGO2, RAD23A, RAD50, RALY, RANBP2, RBBP4, RBBP5, RBBP6, RBBP7, RBM14, RBM19, RBM22, RBM25, RBM4, RBMX, RCC2, RECQL, RELA, REPIN1, RFC2, RFC4, RIOX2, RNF40, RNMT, RNPS1, RRP1, RRP12, RRP1B, RRS1, RSF1, RSL1D1, RTCA, RUNX1, SAE1, SAFB, SAMHD1, SAP18, SARNP, SENP1, SETX, SF1, SF3A1, SF3A2, SF3B1, SF3B2, SF3B6, SFPQ, SFSWAP, SGF29, SIN3A, SLTM, SMARCA1, SMARCA2, SMARCA4, SMARCA5, SMARCC1, SMARCC2, SMC1A, SMC2, SMCHD1, SMNDC1, SNRNP200, SNRNP40, SNRNP70, SNRPA, SNRPA1, SNW1, SON, SP100, SP110, SP3, SPTY2D1, SRRM1, SRRM2, SRRT, SRSF11, SRSF3, SRSF6, SRSF7, SRSF8, SSB, SSRP1, STK38, SUB1, SUMO1, SUMO2, SUPT16H, SUPT5H, SURF6, SUZ12, SYNE2, TADA3, TAF1, TAF1B, TARDBP, TATDN1, TBL1XR1, TCEAL5, TCOF1, TFE3, THRAP3, THYN1, TLE4, TMPO, TP53BP1, TPR, TRA2A, TRERF1, TRIM28, TRIM33, TRMT6, TRRAP, U2AF2, U2SURP, UBE2I, UBE2T, UBE2V1, UBLCP1, UBN1, UBTF, UHRF2, USP7, UTP3, UTY, WAC, WAPL, WBP11, WDR33, WDR36, WDR43, WDR5, WDR75, XAB2, XPO5, XPOT, YEATS4, YLPM1, YY1, ZC3H13, ZC3H14, ZC3H18, ZFR, ZMIZ1, ZMYM2, ZMYM6, ZMYND8, ZNF148, ZNF207, ZNF292, ZNF318, ZNF469, ZNF493, ZNF512, ZNF638, ZNF703, ZNF740, ZNHIT1, ZRANB2, ZZZ3
Column: 41467_2018_7179_MOESM6_ESM.xlsx-Nucleus-Unnamed_1
Caption: protein localization at these different stages of HCMV infection20 (Fig. 4a, Supplementary Data set **3**)  Supplementary Data 3

Genes (15): ACAA1, ACAD11, ACOT8, ACOX1, AGPS, CAT, EHHADH, GNPAT, HNRNPA1, HNRNPA3, HSD17B4, MYG1, PEX11B, PEX2, SCP2
Column: 41467_2018_7179_MOESM6_ESM.xlsx-Peroxisome-Unnamed_1
Caption: protein localization at these different stages of HCMV infection20 (Fig. 4a, Supplementary Data set **3**)  Supplementary Data 3

Genes (69): ABCC4, ABCE1, ABCF2, AHSA1, AIMP1, ARHGEF7, ATP1A1, ATP1B3, C6orf58, CAPRIN1, CAVIN2, CD9, CIP2A, CLTC, CNP, CTNNA1, CYB561D2, CYTH4, DST, EIF2S2, EIF5B, FARSA, FOCAD, FYB2, G3BP1, GNA11, GNAI2, GNB1, GNG12, HLA-A, HSPA8, IFIT5, ILK, IQGAP1, LRRC8A, MAGI3, MAP4, METTL25B, MIF, MMP14, NAE1, NES, NKTR, NT5E, OR1L3, PIK3R4, PIP4K2B, PLSCR1, PSMD7, RAB4B, RABEP1, RAPH1, RPL32, RPL36A, RPS15, SKP1, SLC22A14, SRP54, TJP2, TMOD3, TRIM25, TRPA1, TWF2, UBR4, VAC14, VAMP2, VPS35L, WIPI2, ZDHHC11
Column: 41467_2018_7179_MOESM6_ESM.xlsx-PlasmaMembrane-Unnamed_1
Caption: protein localization at these different stages of HCMV infection20 (Fig. 4a, Supplementary Data set **3**)  Supplementary Data 3

Genes (138): ACOT7, ACSL4, ALG2, AP1B1, AP1G1, AP1M1, AP2A1, AP2M1, ARL8B, B2M, BAG2, BAX, BPHL, CAV1, CAVIN1, CDC42, CISD1, CKAP4, CLIP1, COL12A1, COXFA4, CTSA, CYB5A, CYB5R3, DDX1, DHRS7, DOCK7, ECI1, ECI2, EMC2, ERLIN1, FXR1, GCN1, GSR, H4C1, HDHD3, HK1, HM13, HMOX2, HSD17B12, HSPA2, IDE, IGF2R, IPO5, ITGB1, KARS1, LACTB2, LIPA, LMAN1, LMNA, LRPAP1, LRPPRC, LRRC59, MDH2, MESD, MFGE8, MGST3, MTCH2, MYH10, MYH9, MYL6, MYL9, MYO6, MYOF, NDUFA12, NDUFB3, NSDHL, NUCB2, NUDT9, OXSM, PDIA6, PRDX4, PTDSS1, PTRH2, RAB10, RAB14, RAB3B, RAB5C, RAI14, RAP1B, RPL10, RPL10A, RPL11, RPL12, RPL13A, RPL14, RPL17, RPL18, RPL22, RPL23A, RPL24, RPL27A, RPL30, RPL31, RPL34, RPL35A, RPL37A, RPL38, RPL4, RPL6, RPL7, RPL7A, RPL8, RPL9, RPLP0, RPLP2, RPS10, RPS14, RPS15A, RPS18, RPS23, RPS24, RPS26, RPS27, RPS27A, RPS4X, RPS9, RTCB, SDCBP, SEC22B, SERPINE1, SND1, SNX6, SOD1, SPTAN1, SPTBN1, SQSTM1, SRPRB, SSR1, STOM, TECR, TMED10, TMEM109, TOMM70, VAPA, VDAC1, WASHC4, XRCC6
Column: 41467_2018_7179_MOESM6_ESM.xlsx-PutativeTranslocatingProteins-Unnamed_1
Caption: protein localization at these different stages of HCMV infection20 (Fig. 4a, Supplementary Data set **3**)  Supplementary Data 3

Paper: PMC6251895
